Source: Rummagene, which extracts columns of genes from supplementary tables. Genes are given as human symbols even where the study used another organism, and not in the table's order.

Genes (470): IFI44 CSF2 SAMD9 FAM167A BTG2 SFXN3 GJB3 HOXC9 TAP2 BCAR3 CD47 RASA1 ARAP2 GPR39 HIGD1A BCL9L FRMD6 ATAD2B MTERF2 PLAU GNAL SMAD3 TMEM71 TMPRSS11E OIP5 FBXO32 NABP1 RLN2 STC2 UBA6 TMEM117 HSD17B10 CD274 TNIP1 SH3BGRL3 DTX2 PARP12 CATSPER1 DYSF PDCD1LG2 DNMBP FRMD5 CPT1A NGF HIVEP2 AXL ARHGDIB ERO1A EZR MPC2 BTN3A3 TJP2 SERPINB1 SPCS3 TINAGL1 CAB39 STK17B ADGRF4 KBTBD7 KIF21A TSPAN5 SEC11C NAT1 FRYL LIPG GTPBP2 FEM1C TRIM25 MGLL MAMLD1 ZFP36L1 CELSR2 QSOX1 TMEM51 PI15 HOXC10 TMEM171 ANTXR2 TNFRSF9 UNKL SLC43A3 STAP2 FGD6 TRIP10 VEGFA PPFIA3 PTTG1IP NPC2 CCN1 ME3 PLEKHA1 MAP4K5 KRT34 ITGA3 SMURF2 KCNN4 E2F2 SNX18 SERPINA1 LAMB3 SYTL3 THEMIS2 AMPD3 NDEL1 BMAL2 MAML2 GALNT5 MCL1 CLCF1 BLID ERAP2 JAGN1 PAWR PLGRKT CYC1 C1orf116 ICAM1 TSC22D2 PLAT CST6 CCDC167 MIEF2 PDE3B ZNF397 HOXC4 MT2A SLC9A7 CCND1 WFDC3 ITGB2 SLC38A9 HLA-C IL32 CPLX2 CDC42EP1 SAMD9L IFFO2 TMEM154 CAST LIMK1 PXN DLX5 BCL10 HSPG2 RIN3 ADRB2 MBNL1 TMOD3 COL13A1 C19orf33 TRIM8 ERBIN CAMTA2 SERPINB7 CCDC71L NEK6 DAPP1 KIAA0319 NAV2 HACD3 KRTAP2-3 CNPY4 GPRC5A CACNA2D2 PLAUR TMEM106A IFIT2 COX7B IKBKE HOMER3 DMKN OCIAD2 SLC20A1 NDRG2 KRT7 TMBIM1 TRIM38 TLR2 FLNA PREB DPYSL4 HS3ST1 LDAF1 PELO CDA SP100 SLC44A2 C11orf68 RIMKLA TMEM92 CAP1 DUSP19 EVA1A HNRNPA0 PEA15 DDX60L HR RIC8B VASN NECAB3 ID2 MAP2 DUSP5 PIR NAIF1 HOXC13 CFLAR IFIT3 ACO1 TTC9C MC1R DDX60 ENAH SDC4 ECE1 SYNJ2 PDLIM4 ARHGEF18 ATP5MC3 ACAA2 FAM53A GRAMD2B RAC2 LAMC2 NCEH1 ETS1 HIF1A SAMD4A ELK3 CAPN2 SPAST MPRIP EXT1 NIBAN2 R3HDM2 ARID2 SPIRE2 TPBG ACO2 MYH9 MBOAT2 LMNA EVI2A SEMA6A FOSL1 HES6 HLA-B NCF2 SBNO1 NFYB PML IRF9 LY96 SIPA1L1 STING1 HACD4 FANCC ABL2 LOX SH3RF1 SLC25A37 ZBTB39 AIM2 GBP3 CALM2 ALDH1A3 STK10 NEXN PTPRE RBMS2 CBX2 TGFA LRRN4 ABCB6 ADORA2B EHD4 FAM222A HRH1 NFATC3 NMI F3 TNFAIP3 FXYD5 MEAK7 CTNNA1 MT1F ITGA2 FZD1 C3orf52 HDAC4 FSAF1 FLYWCH2 TACSTD2 MYOF UPP1 ZNF185 SPATS2L ERRFI1 GNG4 GADD45A SLC2A1 RAB11FIP5 FUT8 NRP1 CCDC121 PLAG1 SEMA7A ZNF771 TSNAX KBTBD6 CERT1 ANKRD13B COXFA4 SRPX2 FNDC3B JCAD RGS10 BNIP3L GNA15 SLC47A1 ACACB FLII SP110 TNC ARHGAP10 DCBLD2 TATDN3 CCDC9B EPHB2 MAN2A1 EXPH5 HEY2 EMP1 CAPG FILIP1L LRRC28 TGFBI AP3B2 MT4 PMAIP1 ANXA3 SPOCD1 ELFN2 RHBDD3 ANKRD13A EHD1 GNAZ HSBP1 RUNX1 TMEM237 FLVCR1 SRSF6 CTNNAL1 P4HA2 SH3KBP1 ADK VSIG1 PICALM WDCP TJP1 HDDC2 IL31RA CHPT1 MICAL2 DDX47 APOL6 UAP1 ABLIM3 FECH MILR1 HOXC6 MET IDS NT5E PPP1R18 ZSWIM5 TRIO TLE6 SLFN12 NPL SLFN5 ZBED2 TNFRSF12A FBXL2 CD109 C15orf61 TSPAN33 PVR G0S2 ACSL5 MAZ DUSP10 CTSS HDAC7 KCNK6 ICAM2 ABR PLIN3 COX5A PALM THBS1 DGKA MAPT PLEK2 P2RY2 GPR87 RALB SH3RF2 CASP4 RAVER2 TMC5 NCOA1 DNAH5 DTX3L SARM1 TMEM37 ALDH1A1 HMGA1 LUZP1 ZNF219 TRIP6 FLNC HERC6 CDC42EP3 LAYN ARHGEF28 DTNB CLTB DPP9 NENF ZNF235 CDCP1 CD59 B4GALNT1 ENC1 S100A2 SCML2 UGCG GBP1 PRDX1 HBEGF ARHGAP29 SGMS2 INSYN1 IFI16 BCL2A1 RIGI ADGRF5 ALCAM PPARD NFKBIZ RMND5A PRAME RAMP1 KRT19 SUSD1 OSMR SH2D4A CABYR KLHL15 PPP2R3A TTC32 ROR1 FHL2 PIP4K2A ADGRF1 APOO GSTA4 PDLIM7 LIF
Column: 40880_2019_376_MOESM1_ESM.xlsx-Expression_correlated_genes-Unnamed_0
Caption: We first addressed PD-L**1**  Additional file 1: Table S1. Expression correlated genes for PD-L1, PD-L2, and both

Genes (186): PIR NEK6 UBE2Z CDC42EP1 CYC1 COTL1 FHL2 LOXL2 ELK3 NT5E LTBP2 TRIM22 CCN1 UBA7 ITGA5 QSOX1 DCBLD2 ARHGAP22 UNKL EMP1 CCDC121 SLC25A45 MXRA7 FLNC NEXN FAM167A KIAA0319 ATOSB HYI NDRG2 ETS1 FAM117B FLNA EHD1 DSCC1 HLA-E ANTXR2 ATAD2B PPP1R15A BOK RAD54B PICALM PLIN3 MGLL FEM1C COL13A1 FRMD6 TLE6 DCLRE1A MICAL2 CBX2 PDE7A ACACB TNIP1 TRIP6 NGF SMTN ARHGEF28 CCDC80 RALGAPA1 EXT1 SLC43A3 KRTAP2-3 TRIM8 ACTR6 KRT34 RIN3 HACD4 E2F2 GADD45A SFXN3 SMURF2 IMPA2 RAVER2 SLC9A7 ACTN1 RIPOR1 PLAUR SAMD9L ARHGEF39 CHRNA5 SH3BGRL3 KRT33B EVA1A RAC2 TNFRSF12A PDLIM4 PPP2R3A TPD52 COL6A2 DRAP1 EPHB2 AXL TMPO SPIRE2 SOCS3 AOX1 SASS6 MTERF2 TUBB6 JCAD SNX33 SERPINB7 NIBAN2 ARHGAP10 LAYN COL5A1 SYNJ2 CD151 RAB11FIP5 ASRGL1 SPHK1 ENO3 ENG SEMA7A SPOCD1 ABL2 ZSWIM5 C11orf68 FOXO3 NOTCH2 SPAST SEC14L1 PDCD1LG2 PLAU DSE CCDC163 LOX GPR176 ABLIM3 PEA15 ZFP36L1 RBM12B MT2A RMND5A COX6C ANKRD46 ACTB SERPINB8 ADAM19 CD274 TACC2 SELENOI MYH9 KIF21A FLVCR1 DPP9 GAS6 HACD3 ZYX FILIP1L TBC1D31 PARVA MAP7D1 SERPINE1 KBTBD7 MEAK7 ADAMTS6 TRIO FXYD5 UQCC6 CD59 ARF4 COL6A1 SH3KBP1 GTF3C2 SHTN1 TMEM106A MAP2 DDX23 FST UAP1 APCDD1L PDLIM7 SLC39A13 HOMER3 LUZP1 F3 CCDC9B TMEM106C STK10 MOK NAV3 PML PPP1R18 FOSL1
Column: 40880_2019_376_MOESM1_ESM.xlsx-Expression_correlated_genes-Unnamed_2
Caption: We first addressed PD-L**1**  Additional file 1: Table S1. Expression correlated genes for PD-L1, PD-L2, and both

Genes (108): FLNC NEK6 FOSL1 HOMER3 KIF21A DPP9 MAP2 FEM1C CCDC9B SH3KBP1 ARHGEF28 FRMD6 SPIRE2 TMEM106A PDCD1LG2 FLNA RAB11FIP5 PDLIM7 RMND5A PDLIM4 HACD3 JCAD CBX2 KRTAP2-3 NGF ATAD2B ARHGAP10 ZSWIM5 STK10 SERPINB7 EXT1 TNFRSF12A SFXN3 TRIP6 EMP1 CDC42EP1 SPAST PLIN3 CD59 KRT34 ABLIM3 SLC9A7 ELK3 MGLL TRIM8 NEXN LUZP1 GADD45A UAP1 CD274 MTERF2 AXL PML DCBLD2 MYH9 QSOX1 ACACB C11orf68 PEA15 EHD1 TNIP1 SLC43A3 EVA1A PLAUR FAM167A PPP1R18 ZFP36L1 FILIP1L E2F2 PLAU PPP2R3A RAC2 PICALM ETS1 SAMD9L FXYD5 FLVCR1 COL13A1 KIAA0319 LOX CYC1 TRIO HACD4 CCDC121 NIBAN2 MT2A SPOCD1 KBTBD7 UNKL NDRG2 ABL2 MEAK7 SEMA7A RIN3 F3 TLE6 FHL2 MICAL2 RAVER2 EPHB2 PIR NT5E SYNJ2 SMURF2 ANTXR2 LAYN CCN1 SH3BGRL3
Column: 40880_2019_376_MOESM1_ESM.xlsx-Expression_correlated_genes-Unnamed_4
Caption: We first addressed PD-L**1**  Additional file 1: Table S1. Expression correlated genes for PD-L1, PD-L2, and both

Genes (249): C1QB LILRB4 IFI16 FPR1 ANXA1 CCL4 TAP2 DCLRE1B ANO6 ELK3 LRRC25 FCGR2C DCBLD2 KLRD1 RNF213 EHD4 GIMAP4 SLCO2B1 CTSC PPP1R18 IL2RB STK17A CRTAM GNA13 MAFB CXCL10 GBP4 TMEM106A RHBDF2 GPR84 EHD1 APOL6 MAP7D3 IL12RB1 IL27 LILRA3 MCOLN2 CD86 SLC31A2 STAMBPL1 BEND6 LILRB1 PLGRKT LYN APOBEC3C RGS10 TLR8 FCER1G TCAF2 MAN2A1 ZNF267 EPSTI1 CD226 HDX PNKD PIK3AP1 SLC22A23 CDCP1 NUB1 C1QC CCL8 FKBP15 SIGLEC10 PSMB9 APOL3 GBP5 SIGLEC9 PLEK HK3 HIF1A CCDC88A AXL CSF2RB CORO1C IL15RA LHFPL2 BATF2 TIPARP PDCD1LG2 RASAL2 CD40 CMKLR1 CD209 PIP4K2A SAMD9 CYBB RECQL WARS1 MCUB SAMHD1 NRP2 UBE2L6 FASLG TICAM2 STK10 FCGR3A GAL3ST4 GBP2 CD72 NBN STAC PI4K2A TMEM131L RAC2 MOB3A STAT1 BATF3 GNGT2 CD70 PALM2AKAP2 FPR3 SMURF2 LCP2 CCDC71L LAP3 CD109 CRYBG1 CXCL9 MYD88 MDFIC MYO5A NCKAP1L SLAMF8 NLRC5 BCL10 TLR1 CSF1R LILRA1 CTSB RALB GRB2 CD53 LCP1 SCIMP ROR1 SAMD9L RASSF4 CFLAR CXCL11 CCL4L1 DDX60L APOBEC3G MFSD1 TAGAP GPATCH11 IFNG FCGR1A PML IL21R PLAU RANBP6 SLA2 TNFSF13B MICB SH2B3 DDX60 BICD1 TUBB6 CCR5 TGFBI PMAIP1 ATG7 MARCHF1 TRIM14 MMP15 GBP1 HID1 GLIPR1 SNX20 IL18R1 CD84 ESYT1 CCL3 RIPK2 PTAFR HAPLN3 ICOS TAP1 TSC22D2 GJD3 IDS AIM2 DAPP1 TFEC IL2RA MPP1 OPTN ATP10A TBX21 RAB4A GNA12 DTX3L GLS HAVCR2 CMPK2 BMAL2 GNAI2 IL15 LAIR1 CD163 CYTH4 CD80 NCR1 VSIG4 C1QA PDCD1 RAB40B DSE MS4A6A CGAS GPATCH2L ADAP2 LYPD5 CALHM6 TNFAIP3 RIC1 DOCK11 CD44 NIPAL4 PTPRC UBA6 EREG LILRB2 JAK2 MOB1A GIT2 ZYX TNFRSF9 RASA2 PARP12 CNTLN AOAH GZMB P2RX7 LZTS3 PTPN22 IRF1 NTAN1 IFIT3 FAS MNDA C3AR1 LNPEP SPATS2L CD274 CASP5 FCGR2A SLC9A7 GPRC5C
Column: 40880_2019_376_MOESM1_ESM.xlsx-Expression_correlated_genes-Unnamed_7
Caption: We first addressed PD-L**1**  Additional file 1: Table S1. Expression correlated genes for PD-L1, PD-L2, and both

Genes (874): CACFD1 VIM PREX1 MMP25 CD48 GZMH ETS1 UBASH3A RAB17 GYPC RECQL APOL3 CSF1R CLEC6A MGAT1 SLC25A46 USP15 GNAI2 LPAR4 CAMSAP3 SIRPG B2M SIRPB2 LPAR6 ANKRD44 IFIH1 PTPRC TMEM150B CCR5 TGFBI ACER3 NKG7 DNAJC5B IL18R1 IL16 IL18RAP PSTPIP1 RASSF4 CLEC4C LHFPL2 GGTA1 BTLA MOB1A TNS3 PLEK PILRA FKBP15 MCUB PIK3AP1 SYK C3AR1 BHLHE41 CYBB UBASH3B LRRK1 GPR65 INPP5D SAMSN1 FN3K ITGB7 CD209 SLC15A3 RAB33A CR1 PLA2G5 PRF1 PXK GZMB LPXN B3GALNT1 HCLS1 TRPV2 SIGLEC14 NFATC2 MARCKS EMP3 GAL3ST4 CLEC5A LRRC8C SERPINB9 NXPE3 ENTPD1 IL12RB1 CD28 P2RY14 GIMAP6 CARD16 ESRP2 APOBEC3D P2RY12 CIITA MCTP1 HLA-E NFKBIE TMEM140 AQP9 BMAL2 CXCL11 TRIM21 FERMT3 NCR1 ARHGAP25 CSF2RA PARVB OSBPL8 PI4K2A SERPING1 EPS15 LAYN PPT1 GRHL2 CD33 CEP85L GZMK HLA-DRB1 PDCD1 NTAN1 RSAD2 ARHGEF16 XRN1 SLC8A1 HLA-C PIK3CG PALM2AKAP2 CTSC MANEA MYO5A SLAMF1 STAC3 LY86 HSD11B1 GYG2 TNF CCRL2 GYG1 CD4 ZAP70 GJD3 RCSD1 MFSD1 CCDC24 ITGAD CD14 SOD2 EIF5A2 SIGLEC8 ITGAE RASGRP4 FNBP1 CCL13 FASLG GPR84 GAS7 BEND6 PSME2 PARP9 FGD3 SAMD3 DRC4 MSL3 CNTLN IFNGR1 GM2A LRRC25 TMEM106A FCGR2C GPR82 STX11 ACAP1 GIMAP8 BTN3A2 WDFY1 MITF CAMK4 STAT1 TIFAB KMO RGS1 CD40LG KLRG1 TNFRSF9 RAB8B FCGR1A APOBEC3C CCN4 KLHL6 SLAMF8 F13A1 BTN2A2 ARHGAP30 MAT2B OSM RAB25 EMILIN2 MS4A4A HLA-DPA1 NR2F6 ABCD2 PSAP GNG2 MYO1F CD53 FGL2 OGFRL1 LY96 XCL1 GRB2 RHOG PLA2G7 HLA-DQA1 ZNF692 SLA CYRIA RTN1 SH2B3 PRKD3 LLGL2 SECTM1 HLA-DRA LY75 CRYBB1 CD3G LILRB4 PEA15 CD200R1 C1R SH3BP1 PTPN7 RIC1 BTN3A3 PLCXD2 CD69 CD68 GRIP2 IL2RB RGL4 VNN2 PRDM1 SNX10 IL2RG PIP4K2A SNX3 KLRD1 RRAGC SPHK1 LILRA6 CAP1 ICAM3 DAPP1 LILRA1 LEPROT HIVEP3 NLRC5 CTSZ NCF4 CRTAM NABP1 APOC2 MS4A7 KBTBD8 CASS4 IL21R BATF2 LILRB5 LARGE2 PRCP GPR132 NCF1 CRLF3 IL21 HLA-F DOCK11 APOL6 CCL18 HVCN1 LIMD2 GLIPR2 LST1 RIN3 ANO6 CLEC4D FLT3LG SYNE3 CXCL9 TAGAP GBP4 ITK NMI SLC36A1 EOMES AMPD3 SELPLG CCL8 ZEB2 SPIRE2 ST3GAL2 MEFV DOK2 STK4 PRNP HACD4 CTLA4 PTGS1 VCAM1 DUSP2 IFFO1 DOCK10 SETD6 LAP3 IFI30 OAS2 MSR1 SIGLEC5 RAB32 RHOH MOSPD2 C1QB NUB1 MDFIC CLEC4A PTGER4 IL27 ARL11 NCF2 ZNF683 TNFSF4 FUOM LILRB3 CLEC2B CCL7 HPS5 EGR2 GBP7 IKZF3 CCL2 MAN2A1 OVOL2 CD247 EPSTI1 BMP2K LAT2 IRF8 TLR7 FCGR3A MAP4K1 N4BP2L1 TRIM69 IL22RA2 TSPAN33 STAMBPL1 SLC2A5 C1QA SH2D2A PPP2R2B FGFR1OP2 CCR4 TM6SF1 FCGR2B LILRB2 GPR137B ADAMDEC1 DPYD PIK3R5 NLRC3 RBBP8NL KLRC4 CLEC10A CACNA2D4 CLEC4E SAMD9 CD37 CMKLR1 SIGLEC11 NAALADL1 SIRPD GPR34 CD1D GIMAP7 AOAH LXN SLC7A7 RAP2C VAV1 TMEM52B TMEM26 TNFSF13B CD163 RUBCNL AIM2 GPR18 CAPG FGD2 CYTIP CSGALNACT2 LILRA3 CD274 PTPRO TPK1 SOWAHD PLXNC1 NAAA MAP7D3 CD5 IFI16 AIF1 NOD2 PYHIN1 M6PR CRYBG1 NLRC4 DOCK8 IGFLR1 ARHGEF3 CXCR4 THEMIS2 HLA-DOA RGS18 KCNJ10 KCNAB2 CGAS LAX1 PIP4P2 CXCR3 MILR1 LTA STAT4 ICA1 GNA13 GIMAP4 PTPRCAP TRAF3IP3 LY9 IL15RA SLC2A6 TAP2 CYB5R4 TM7SF2 LACC1 STK17A SPI1 CLIC4 TMEM236 DDX60 SUSD3 APBB1IP JAZF1 RUNX3 KLRB1 GMFG SCIMP ITGAL GZMA ITM2A MNDA TRAF3 CD101 CCL4 ARPC2 HK3 CD244 CALHM6 GBP5 AXL GIMAP1 DCANP1 CMPK2 IL3RA TGM2 ADORA3 GIMAP2 PRPF40B NCKAP1L DSE ATG7 TNFRSF1B SSTR3 HAVCR2 ADAM19 LCP2 ATP10D JAK2 STARD8 GPR141 DOCK2 TLR4 CLDN7 CARD8 DCSTAMP LAPTM5 CHST11 CORO1A PIK3CD GPRC5C JAML CXCR6 RAB31 TREM2 CTSB PLA2G2D LILRB1 RCBTB2 SLC2A9 GAB3 CCL4L1 RGL3 CASP4 CD27 PLCL2 SRGN CXCL10 GFPT2 GPR183 ZNF267 ATP6V1B2 ZBED2 PARP12 NCEH1 SIGLEC9 ESYT1 LIMS1 SLA2 IGSF6 NCK1 ADAP2 LILRA5 SIT1 TRIM22 MAF IL10 PSMB10 ABCA1 IL9R TMIGD2 ARHGAP15 RASGEF1B KCNMA1 TRAT1 OSTM1 PTPN6 HLA-DQA2 TICAM2 ZNF80 PLEKHA2 ITGA4 P2RY10 CD70 PSMB8 LAG3 CD52 CD74 SAMD9L C1QC DAB2 JAK3 SAMHD1 ICOS TLR6 FYB1 RAC2 AP1S2 CD84 ARSB SIGLEC1 GPR174 MICB MPP1 EBI3 CPVL ACTR3 IL7R LILRA4 FPR3 MCOLN2 GBP1 TBC1D2B BTK CCR8 CALHM2 RGS10 CD3D FAM174B ABI3 HLA-DPB1 ITGAX SH2D1A ARHGAP9 ITGB2 PTGDR TFEC RASAL3 CNRIP1 SLC9A9 PDCD1LG2 IKZF1 FGR SP140 MEI1 SLC29A3 PMP22 RNASE2 PRKCH CD300A CCL5 SLAMF6 CCL3L1 CCR2 LOX LACTB HCK SLC1A3 UBD MYLK AKAP5 CASP5 CASP1 PVRIG IL15 IDO1 SSPN TLR8 PPP1R16B MMP12 ETV7 PSMB9 PLEKHO1 IFI35 RASA2 SGTB HLA-DMB CCR1 RAB40B FAM78A WAS APOBEC3A HFE CD86 IL32 CLEC12A TGFB1 LYPD5 APOBEC3G FLVCR2 PTAFR TTC24 NPL MS4A6A LCP1 ZBP1 GPNMB RASGRP3 COTL1 CCDC50 CLC SLAMF7 LGALS2 ALOX5 P2RX7 ADGRE1 FUT7 TAP1 ADA2 CYLD OSTF1 PTPN22 LZTS3 CD300C KDF1 FCER1G IRF5 FOXP3 UBE2L6 OSCAR TYROBP VSIG4 IRF1 EPB41L2 GNGT2 TNFAIP8 IFIT3 GPATCH11 CD180 CD2 P2RY13 NAIP ITGAM GPC6 PRXL2C TNFSF8 MATK SIRPB1 TIPE2 NR1H3 HID1 SIRPA LYL1 SNX20 PLA2G4C RALB PLA2G15 PRKCB CD44 GNB4 LOXL3 CD40 SACK1E FOLR2 PPP1R18 XCL2 UBE2E2 GRAP2 APOL4 FLI1 SLC37A2 MAFB SLC31A2 HLA-B HLA-A NRROS CD226 CD80 IL10RA IL4I1 CD8B SASH3 CD200 STAT5A TDO2 HS3ST3B1 RP2 MFNG PDE4B KLRC1 MMP15 STK10 FCGR2A ZNF101 GLIPR1 PELP1 ZNF444 SIGLEC7 TCAF2 PPM1M CCL23 DCK FMO1 WARS1 FRMD4A PLSCR1 ELK3 KLRK1 C5AR1 RGS19 NLRP3 CCDC88A SLC22A23 CORO1C GPATCH2L WIPF1 CSF2RB NFAM1 ITPRIPL1 CD163L1 CXCL12 HCST KLHL4 CD6 ARHGAP18 BIN2 TMEM86A ERAP1 EVI2B SNX2 STAB1 ARHGAP8 CD72 C1S THEMIS BTN3A1 BCL2A1 CLEC7A FMNL1 SPATC1 TRAF1 HLA-DOB ZNF699 CCL3 GBP2 ARID5A GRIN3A LNPEP CTSS SH3BGRL ATP8B4 CD8A CPED1 TIGIT IL7 CD300LF ZYX ATP1B1 ZNF831 NCR3 TNFAIP3 CYSLTR2 GIMAP5 RNASE6 RAP1A SIGLEC10 IFIT2 EHD4 LCK LAT EVI2A TBC1D10C KCTD12 VSIR AP1M2 ARHGEF6 BICDL2 FPR1 NECAP2 LAIR1 CDX1 LPAR5 PLXDC2 MPEG1 ADGRG5 TLR1 CYTH4 ZBTB32 GPR176 PARVG NBN CTSK CD3E LIPA TESPA1 DCN PRR16 FMNL3 MYD88 HAPLN3 DOK3 TMEM229B TUBB6 SLCO2B1 MMP9 AGAP2 RASSF2 PATZ1 ALOX5AP GIT2 FAS GFI1 IL18BP ARL6IP5 BEST1 SP100 QKI SMIM3 PLEKHO2 CCDC90B FPR2 SPN IL1B OPTN IFNG IL2RA NAGK TNFAIP6 RELT RAB40C PLAU MRC1
Column: 40880_2019_376_MOESM1_ESM.xlsx-Expression_correlated_genes-Unnamed_9
Caption: We first addressed PD-L**1**  Additional file 1: Table S1. Expression correlated genes for PD-L1, PD-L2, and both

Genes (202): APOL6 CXCL10 CORO1C LZTS3 FCGR1A FCGR3A IL15 ELK3 LILRB4 AOAH SAMD9L IL18R1 P2RX7 VSIG4 TICAM2 MAFB HK3 CD40 IL12RB1 WARS1 TLR1 SIGLEC9 LCP2 GNA13 PLAU NCKAP1L ESYT1 CRTAM FASLG TCAF2 CRYBG1 GJD3 AXL MPP1 CXCL11 ADAP2 EPSTI1 PTAFR APOBEC3G PPP1R18 CSF1R MNDA FAS UBE2L6 FCGR2C CCL4 RASSF4 DSE GIT2 FPR1 RALB CMPK2 CD70 LYPD5 PTPN22 CD84 SAMD9 HID1 GPATCH2L CCL3 STK17A CCL4L1 FPR3 CYBB GNAI2 MICB IL15RA LAIR1 CCDC88A ZYX TLR8 CSF2RB LAP3 CCL8 MAP7D3 KLRD1 CYTH4 MS4A6A BATF2 FCER1G LILRA1 C3AR1 FKBP15 HAVCR2 TNFAIP3 IL21R SNX20 CXCL9 CD163 NCR1 BEND6 SAMHD1 PARP12 SLAMF8 IRF1 GNGT2 SLCO2B1 JAK2 CD44 C1QB NBN BMAL2 DOCK11 MAN2A1 TAP1 CD226 C1QC GLIPR1 TMEM106A GZMB SLC31A2 APOBEC3C ANO6 CTSB MDFIC HAPLN3 OPTN CD72 MYD88 AIM2 TNFSF13B C1QA NTAN1 STAMBPL1 GBP1 SH2B3 GPRC5C ZNF267 CD86 MCUB CALHM6 GBP4 LRRC25 CMKLR1 GPATCH11 TGFBI CGAS CTSC GPR84 RECQL PTPRC SCIMP STK10 TAP2 DAPP1 SIGLEC10 CD80 IFNG PLEK LCP1 NUB1 LILRA3 SLA2 SLC22A23 GBP2 DDX60 GRB2 IFIT3 APOL3 GBP5 RIC1 CD209 IFI16 PIP4K2A PIK3AP1 IL2RA IL2RB CCR5 NLRC5 STAT1 CNTLN RGS10 EHD4 RASA2 TAGAP ATG7 LHFPL2 LNPEP TFEC MFSD1 CD274 TNFRSF9 TUBB6 LILRB1 PALM2AKAP2 FCGR2A MOB1A CASP5 IL27 PDCD1LG2 GAL3ST4 ICOS RAC2 MYO5A GIMAP4 LILRB2 CD53 PI4K2A MMP15 PSMB9 RAB40B MCOLN2
Column: 40880_2019_376_MOESM1_ESM.xlsx-Expression_correlated_genes-Unnamed_11
Caption: We first addressed PD-L**1**  Additional file 1: Table S1. Expression correlated genes for PD-L1, PD-L2, and both

Genes (26): PLGRKT TDRD7 TTC39B STAT1 RANBP6 RCL1 PDCD1LG2 APOL6 GPR174 GNA13 STX11 SLA2 BRD10 CDC37L1 RIC1 UHRF2 GBP4 SMARCA2 JAK2 KDM4C TLR1 AK3 PRF1 TLR6 CD274 FASLG
Column: 40880_2019_376_MOESM1_ESM.xlsx-Expression_correlated_genes-Unnamed_14
Caption: We first addressed PD-L**1**  Additional file 1: Table S1. Expression correlated genes for PD-L1, PD-L2, and both

Genes (317): NKG7 IFI30 GPR82 TMEM150B GPR31 GIMAP4 MS4A6A CLEC6A GZMA ENTPD1 GZMB CCR2 ARHGDIB STK17B TMEM176B IL2RA CCL13 CD33 SLC7A7 GPSM3 CD3D CD226 STAT1 SH2B3 PTPRC SLC31A2 PYHIN1 MS4A4A SLCO2B1 CD8A MARCHF1 CD28 CTSS RNASE6 RAB8B TAGAP GNGT2 CD48 RGS1 HLA-DPB1 IGFLR1 CYBB GIMAP7 IL2RB SH2D1A NLRC4 HLA-B SP100 ITGB2 APOL3 CDC42SE2 LILRA6 NCF4 TRAT1 ADORA3 NCKAP1L CCL4L1 GJD3 CD14 ARL6IP5 PDE4B CYTIP CD68 SLA ARHGEF6 DOCK2 IL2RG DOCK10 LCP1 CCR8 C3AR1 FGR CREBL2 IL18RAP IFIT5 GYPC HCST CASP5 DOK2 SASH3 LILRA1 CD80 LGALS2 CSF1R BTN3A3 EPSTI1 CD3G TIPE2 FCGR2C PLEK DOCK8 CCRL2 MNDA GBP5 PLCL2 ANKRD44 CD274 PTGDR PLXNC1 PIK3AP1 SLAMF1 LAT2 KMO FCGR2B IGSF6 SIGLEC7 CLEC12A IL18BP AIF1 GPR183 GPR171 IFNG CD2 ITGB7 LILRA3 ARHGAP18 CD300LF ZEB2 RAB33A NFAM1 LYZ HLA-DRB1 FAS LST1 FPR3 SAMHD1 CLEC10A EVI2A APOL6 LILRB1 IRF1 CLEC4A TRPV2 ITGAE FOLR2 PSME1 UBASH3A ICOS CD96 LILRB3 LAG3 MSR1 BTN3A1 SAMD3 SLAMF8 ARHGAP15 GNLY HAVCR2 LY86 CCL3L1 TNFSF12-TNFSF13 TPK1 PLGRKT LAIR1 P2RY14 EVI2B IL27 PILRA NLRP3 HLA-DQB1 RGS18 CST7 CRTAM GLIPR2 FOXP3 IL12RB1 CXCL9 HLA-DMA CD4 IL21R GZMK KLRK1 CCL8 IL15RA SRGN FCER1G GBP1 C1QA CD84 TNFRSF1B LILRA5 SNX20 CLEC4E CSF2RA RANBP6 TIFAB GIMAP6 FGL2 MS4A7 CD247 IL15 ZNF101 EOMES LCP2 SLA2 HLA-DPA1 HLA-DMB CCR1 TIGIT CXCR3 GPRIN3 TYROBP GPR65 RIC1 TLR8 TRIM21 LILRB4 CALHM6 CD3E SAMSN1 CD163 CD86 MILR1 HEXB IL4I1 CYTH4 SLC15A3 FPR1 CCR5 HLA-DQA1 ABI3 SGTB LAP3 CMKLR1 LAPTM5 KLRB1 GLRX TNFSF13B GZMH TRIM22 HSD11B1 THEMIS2 RASSF4 ADAMDEC1 C1QC BTK CD300C CD69 DNAJC5B FCN1 PPM1M SPI1 FLI1 TNFSF4 GAB3 IL10RA CLEC4D LPXN BIN2 TLR1 GPR84 ARHGAP25 NAIP ABCD2 IL9R UBE2L6 ICAM2 TFEC PLA2G7 MPEG1 GMFG SIRPG GIMAP5 CCL3 PRF1 FUCA1 AZI2 LIPA LHFPL2 MMP12 NR1H3 WIPF1 PDCD1LG2 ITK SCIMP CCL5 TMEM106A FCGR2A LILRB2 TLR7 SNX10 TM6SF1 GPR174 HLA-DRA CD300A CD74 CCL4 PLA2G2D GIMAP2 TMEM140 GPR34 SLAMF7 FASLG C1QB P2RX7 SLC2A5 FCGR1A SIRPB2 GBP4 FCGR3A IL7R CEACAM21 B2M CXCR6 SIGLEC9 SIGLEC10 SACK1H CD53 P2RY13 SELPLG P2RY10 CD209 LRRC25 VSIG4 ADAP2 PLEKHO2 PTPN22
Column: 40880_2019_376_MOESM1_ESM.xlsx-Expression_correlated_genes-Unnamed_16
Caption: We first addressed PD-L**1**  Additional file 1: Table S1. Expression correlated genes for PD-L1, PD-L2, and both

Genes (13): TLR1 GPR174 SLA2 GBP4 RANBP6 STAT1 CD274 RIC1 APOL6 FASLG PDCD1LG2 PRF1 PLGRKT
Column: 40880_2019_376_MOESM1_ESM.xlsx-Expression_correlated_genes-Unnamed_18
Caption: We first addressed PD-L**1**  Additional file 1: Table S1. Expression correlated genes for PD-L1, PD-L2, and both

Genes (5): IRF1 JAK1 JAK2 IRF9 STAT1
Column: 40880_2019_376_MOESM9_ESM.xlsx-Ark1-Unnamed_0
Caption: (encoding IFN-γ), IFNGR1, IFNGR2, IFNAR1, IFNAR2, JAK1, JAK2, TYK2, STAT1, STAT2, STAT3, IRF1, and IRF**9**  Additional file 9: Table S7. Gene lists used for various analyses

Genes (13): TYK2 IFNGR1 IFNAR2 IFNG STAT2 JAK1 JAK2 IRF1 IFNAR1 STAT3 IFNGR2 STAT1 IRF9
Column: 40880_2019_376_MOESM9_ESM.xlsx-Ark1-Unnamed_1
Caption: (encoding IFN-γ), IFNGR1, IFNGR2, IFNAR1, IFNAR2, JAK1, JAK2, TYK2, STAT1, STAT2, STAT3, IRF1, and IRF**9**  Additional file 9: Table S7. Gene lists used for various analyses

Genes (6): STAT1 CXCL9 HLA-DRA CXCL10 IFNG IDO1
Column: 40880_2019_376_MOESM9_ESM.xlsx-Ark1-Unnamed_3
Caption: (encoding IFN-γ), IFNGR1, IFNGR2, IFNAR1, IFNAR2, JAK1, JAK2, TYK2, STAT1, STAT2, STAT3, IRF1, and IRF**9**  Additional file 9: Table S7. Gene lists used for various analyses

Paper: PMC6545701 (part 1 of 2)
